Paper: PMC10776601 (part 14 of 47)
Source: Rummagene, which extracts columns of genes from supplementary tables. Genes are given as human symbols even where the study used another organism, and not in the table's order.

Column: 41598_2024_51427_MOESM2_ESM.xlsx-8_ShScr_TMZ_Jensen_Enrichr-Unnamed_15
Caption: DMSO and shMfn1 TMZ cells, respectively, detected in three replicates per condition (Supplementary Dataset **S1**)  Supplementary Dataset S1
Genes (453): AACS, ABI1, ACACA, ACAT1, ACAT2, ACLY, ACP1, ACP6, ACTC1, ACTG1, ACTN4, ADAMTS1, ADH5, ADH7, AGA, AGRN, AGT, AIFM1, AK2, AKR1A1, AKR1B10, AKR7A2, ALB, ALDH2, ALDH7A1, ALDOB, ANKFY1, ANXA6, AP1B1, AP1G1, AP2A1, AP2A2, AP2B1, AP2M1, APEH, APOE, APRT, ARCN1, ARFIP1, ARHGAP1, ARPC1A, ARPC5, ASNS, ATG7, ATOX1, ATP1A1, ATP1A2, ATP1B3, ATP6AP2, ATP6V1C1, ATP6V1D, ATP6V1E1, B2M, BAG6, BASP1, BCL2L13, BLVRA, BMP1, CALD1, CALM3, CALR, CANX, CAPG, CAPN2, CAPRIN1, CASP8, CCL5, CCT4, CD2AP, CD44, CD81, CD9, CDC42, CDH2, CDK2, CFL1, CFL2, CHMP4B, CIAPIN1, CKAP5, CLIC1, CLSTN1, CLTA, CLTB, CLTC, CMPK2, CNDP2, CNN2, COMT, COPG2, COPS8, CORO1B, CORO1C, CP, CPE, CPZ, CRMP1, CS, CSAD, CSE1L, CST3, CST6, CTNNA1, CTNNB1, CTPS1, CTSC, CTSZ, CTTN, CUL1, CXCL1, CXCL10, CYCS, DCPS, DCXR, DDX39B, DENR, DHFR, DLD, DNM1, DNM1L, DNM2, DPYSL2, DPYSL3, DYNLL1, EEF1A1, EEF1A2, EFTUD2, EHD1, EIF2S1, EIF2S2, EIF3A, EIF3D, EIF3F, EIF3I, EIF4G1, ELAVL1, ENG, ENO1, ENO2, ENPP5, EPB41L2, EPHX1, ERC1, ESD, ETFA, ETFB, EZR, FBLN1, FBLN5, FKBP4, FLNA, FLNB, FN1, FTH1, G3BP1, GALK1, GANAB, GFAP, GGH, GLG1, GMPS, GNAI2, GNAO1, GNG12, GNS, GOT2, GPNMB, GRPEL1, GSR, GUSB, GYS1, H4C1, HADH, HDLBP, HEXA, HGS, HINT1, HK1, HK2, HMGB1, HNRNPA1, HNRNPAB, HNRNPR, HNRNPU, HSP90B1, HSPA1A, HSPA2, HSPA4, HSPD1, HSPE1, HSPG2, HYAL1, IDH2, IFI30, IGF2R, IL1RAP, ILF2, ILF3, IMMT, IMPA1, IPO5, IPO7, ITGA6, ITGAV, ITM2B, KIF5B, KLC1, KRT8, KTN1, L1CAM, LAMB1, LAMC1, LAMP1, LAMP2, LAP3, LCP1, LDHA, LDLR, LGALS1, LGALS3, LIMA1, LIN7C, LIPA, LMAN2, LMNA, LMNB1, LOXL3, LRRFIP1, LZIC, MAP1LC3B, MAP4, MAPK1, MAPK10, MAPK14, MAPRE1, MARCKS, MCM2, MCM4, MCM5, MCM6, MET, MFGE8, MIF, MSN, MTAP, MYH9, MYL12A, MYL6, NAA25, NAGA, NAGLU, NCSTN, NDRG1, NEO1, NES, NLN, NME1, NPEPPS, NRAS, NRCAM, NT5C, NUCB1, NUDCD2, NUDT21, NUDT5, NUP93, OAT, OSTF1, PABPC1, PADI2, PAICS, PARK7, PDIA4, PDIA6, PDLIM5, PEPD, PFKL, PFKM, PFKP, PGD, PGM1, PHB1, PHB2, PHGDH, PKD1L1, PKM, PLAA, PLAUR, PLEC, PLOD1, PLOD2, PLOD3, PLS3, PNP, PPA1, PPIA, PPP1CA, PPP1CB, PPP2CA, PPP2R1A, PPP2R2A, PPP3CA, PPT1, PPT2, PRDX2, PREP, PROS1, PRPSAP1, PRSS1, PSMA1, PSMA4, PSMA7, PSMB1, PSMB3, PSMB4, PSMB5, PSMC5, PSMD1, PSMD2, PSMD4, PSMD6, PTBP1, PTGDS, PTPN23, PURA, PVR, PYGM, RAB10, RAB11B, RAB14, RAB1B, RAB7A, RAC1, RAD23B, RANGAP1, RAP1A, RAP2B, RBBP4, RBM3, RCN1, RHOA, RHOC, RPL13A, RPL15, RPL18, RPL18A, RPL19, RPL3, RPL35A, RPL6, RPL8, RPL9, RPLP0, RPLP1, RPRD1B, RPS14, RPS16, RPS2, RPS23, RPS3, RTN4, RUVBL1, RUVBL2, SCP2, SCRIB, SDCBP, SDF4, SDHA, SDHB, SEC23B, SELENBP1, SERPINE2, SF3B1, SFN, SGCE, SGSH, SH3GL1, SHMT1, SIL1, SIRPA, SKP1, SLC25A4, SLC25A5, SLC3A2, SMPD1, SNCA, SNRPE, SNX1, SNX2, SNX6, SOD1, SOD3, SORBS1, SPTBN1, SPTBN2, SQSTM1, SRI, SRM, SRSF1, SRSF2, ST3GAL1, ST3GAL4, STAM, STRN3, STXBP2, SULF2, SUMO2, SYNGR1, TARDBP, TBCD, TCP1, TES, TF, TFG, TFPI, THBS1, THOP1, TIMP1, TKT, TNFRSF1A, TPM1, TPT1, TRIM28, TTC1, TUBA1C, TWF1, TWF2, TXN, TXNDC17, TYRP1, U2AF2, UBA1, UBE2L3, UBE2M, UBE2V2, UCHL1, UFC1, UGDH, UGP2, UXS1, VAMP8, VCL, VDAC1, VPS26A, VPS28, VPS35, VPS37B, VPS4B, XPO1, YBX1, YWHAQ, YWHAZ, ZYX

Column: 41598_2024_51427_MOESM2_ESM.xlsx-8_ShScr_TMZ_Jensen_Enrichr-Unnamed_16
Caption: DMSO and shMfn1 TMZ cells, respectively, detected in three replicates per condition (Supplementary Dataset **S1**)  Supplementary Dataset S1
Genes (418): AACS, AAK1, ACACA, ACADL, ACAT1, ACLY, ACO2, ACP1, ACTG1, ACTN4, ACTR1B, AEBP1, AGRN, AIFM1, AIMP1, AK2, AK3, ALB, ANGPTL2, ANKFY1, ANXA6, AP1G1, AP2A1, AP2A2, AP2B1, AP2M1, APEH, APEX1, APOE, APRT, ARF5, ARFIP1, ARHGAP1, ARHGDIA, ARHGDIB, ARPC1A, ARPC2, ARSB, ASNS, ATG7, ATIC, ATP1A1, ATP1A2, ATP5MF, ATP6V1C1, ATP6V1H, B2M, BAG6, BAX, BIN1, BUB3, BZW1, C1QBP, C2, CA14, CA6, CACYBP, CALD1, CALM3, CALR, CALU, CAP1, CAPG, CAPN2, CASP8, CBR3, CCL5, CD2AP, CD44, CDC42, CDH2, CFL1, CKAP5, CLIC1, CLSTN1, CLTA, CLTB, CLTC, CMPK2, COL4A5, COMT, COPG1, COPS3, CORO1C, COX6B1, CP, CPZ, CRKL, CST3, CTBP1, CTNNB1, CTSB, CTSC, CTTN, DAG1, DBN1, DCLK1, DCPS, DDB1, DERA, DNAJA1, DNM1L, DNM2, DPYSL2, DPYSL3, DUSP3, DYNLL1, DYNLL2, EEF1A1, EEF1E1, EFEMP2, EFHD2, EHD3, EIF3A, EIF3C, EIF3D, EIF4E, EIF4G1, EIF5, EIF6, ELAVL1, EMILIN1, ENG, ENO1, ENO2, ENO3, ENPP2, ERC1, ERP44, ETFA, ETFB, EZR, FAM120A, FBLN1, FERMT2, FLNA, FLNC, FTH1, GANAB, GAPDH, GART, GFAP, GLG1, GM2A, GMDS, GNAI2, GPNMB, GRB2, GRHPR, GRPEL1, GSPT1, GSR, GUSB, H4C1, HADH, HADHB, HDLBP, HEXA, HINT1, HK1, HK2, HMGB1, HNRNPA1, HNRNPU, HSP90B1, HSPA13, HSPA2, HSPD1, HSPH1, HYOU1, IDE, IFI30, IGF2R, ILF2, IMMT, IPO5, IPO7, ITGA6, ITGAV, ITM2B, ITPA, KHSRP, KIF5B, KPNA2, KRT8, L1CAM, LAMB1, LAMC1, LAMP1, LAMP2, LASP1, LCP1, LDHA, LDHB, LDLR, LGALS1, LGALS3, LGMN, LIMA1, LIN7C, LIPA, LMNB1, LTA4H, M6PR, MAGOH, MAP1B, MAP1LC3B, MAP4, MCM2, MCM5, MCM6, MET, MIF, MINPP1, MOB4, MSN, MYH14, MYL6, MYO1C, NAGLU, NECAP2, NEDD4, NIF3L1, NLN, NME1, NMT1, NPC1, NPEPPS, NRCAM, NUCLEOLIN, NUDCD2, OXCT1, P4HB, PABPC1, PACSIN2, PADI2, PAFAH1B1, PAIP1, PARK7, PCBP1, PCOLCE, PDIA4, PDIA6, PDLIM1, PDLIM5, PEBP1, PEPD, PFKL, PFKM, PFN1, PGD, PGK2, PGLS, PHB1, PHB2, PHGDH, PKD1L1, PKM, PLBD2, PLOD1, PLOD3, PNP, PPA1, PPME1, PPP1CA, PPP1CB, PPP2CA, PPP2R1A, PPP2R1B, PPP2R5D, PPP3CA, PPT1, PRDX6, PRPF19, PSAP, PSMA1, PSMA7, PSMB5, PSMC2, PSMC6, PSMD1, PSMD2, PSMD3, PSMD4, PSMD6, PSMD7, PSMD8, PTBP1, PTPN11, PTPN23, PUF60, PVR, PYGM, QDPR, RAB11B, RAB7A, RAC1, RAD23B, RAN, RANGAP1, RAP1A, RBBP4, RBM3, RDX, REXO2, RHOA, RHOC, RNH1, RPL10A, RPL12, RPL14, RPL29, RPL34, RPL35, RPL6, RPL7, RPL7A, RPL8, RPL9, RPS10, RPS13, RPS14, RPS19, RPS2, RPS3, RPS4X, RPS5, RTN4, RUVBL1, RUVBL2, S100A10, SCPEP1, SCRIB, SCRN1, SDCBP, SDF4, SDHA, SDHB, SEC24C, SELENBP1, SERPINH1, SFPQ, SGCD, SGSH, SGTA, SH3GL1, SHMT1, SIRPA, SLC25A5, SLC3A2, SMPD1, SNCA, SND1, SNRPD3, SNRPE, SNX1, SNX2, SNX9, SOD1, SORBS1, SPP1, SPR, SPTAN1, SPTBN1, SPTBN2, SRI, SRSF2, ST3GAL1, ST3GAL4, STIP1, SUGT1, SYNCRIP, TALDO1, TARDBP, TBCA, TES, TF, TFG, TFPI, THBS1, TIMP1, TIMP2, TJP2, TNFRSF1A, TNPO1, TOM1, TPD52L2, TPT1, TRIM28, TSN, TUBA4A, TUBB3, TUFM, TXN, TXNDC12, TYR, TYRP1, U2AF2, UBA1, UBE2K, UBE2L3, UBE2N, UBE2V2, UCHL1, UCHL3, UGGT1, UGP2, UNC5C, UPF1, USO1, USP9X, VCL, VDAC2, VIM, VPS35, XPO1, YBX1, YWHAG

Column: 41598_2024_51427_MOESM2_ESM.xlsx-8_ShScr_TMZ_Jensen_Enrichr-Unnamed_17
Caption: DMSO and shMfn1 TMZ cells, respectively, detected in three replicates per condition (Supplementary Dataset **S1**)  Supplementary Dataset S1
Genes (392): AACS, AAK1, ACACA, ACADL, ACAT2, ACO1, ACP6, ACTC1, ACTG1, ACTR1A, ACTR1B, ADAM9, ADAMTS1, ADH5, ADI1, ADSL, AGRN, AIMP1, AK3, AKR7A2, ALB, ALDH7A1, ALDOA, ANKFY1, ANP32B, ANXA1, ANXA6, AP1G1, AP1M1, AP2A1, AP2A2, AP2M1, APEH, APEX1, APOD, APOE, ARHGAP1, ARHGDIA, ARHGDIB, ARPC4, ASL, ATIC, ATOX1, ATP1A1, ATP5MF, ATP6V0D1, ATP6V1B2, ATP6V1E1, ATP6V1G1, ATXN2L, B2M, BAG6, BASP1, BAX, BMP1, BST2, C1RL, CA14, CA6, CALM3, CALR, CAND1, CAPZA2, CAPZB, CASP8, CCL5, CCT6B, CD109, CD2AP, CD44, CDC42, CDH2, CFL1, CFL2, CKAP5, CLIC1, CLTA, CLTB, CMPK2, CNN2, CNN3, COMT, COPE, CPE, CRK, CRKL, CSAD, CTNNA1, CTNNB1, CTPS1, CTSB, CTSC, CTSD, CXCL10, CYCS, DAG1, DBI, DBN1, DCTN3, DERA, DNAJA1, DNAJB11, DNM1L, DNM2, DPP7, DPYSL2, DPYSL3, DRG1, DTD1, DYNC1LI1, DYNLL1, DYNLL2, EEF1A1, EEF1D, EEF2, EFEMP2, EFTUD2, EHD3, EHD4, EIF2A, EIF2S1, EIF3A, EIF3B, EIF3D, EIF3F, EIF4E, EIF5B, EIF6, ELAVL1, EML2, ENAH, ENG, ENO1, ENO2, ENO3, ENPP2, EPB41L2, ETFA, EZR, FAH, FBLN5, FKBP1A, FLNA, FLNB, FTH1, GANAB, GAR1, GART, GLG1, GM2A, GNAI2, GNAI3, GNAO1, GNS, GRPEL1, GSPT1, GUSB, H4C1, HADHB, HAGH, HGS, HINT1, HK1, HK2, HNRNPA1, HNRNPC, HNRNPH1, HNRNPL, HSPD1, HSPE1, HSPG2, HYOU1, IDE, IDH3A, IGF2R, IGFBP7, IL1RAP, IPO5, IPO9, IQGAP1, ITGA6, ITGAV, ITM2B, KHSRP, KIF5B, KPNA3, KPNB1, KTN1, L1CAM, LAMC1, LAMP1, LAMP2, LAMTOR3, LDHA, LDHB, LDLR, LGALS1, LGALS3, LGALS9, LGMN, LIN7C, LIPA, LMAN2, LMNB1, LONP1, LRRFIP1, MAGOH, MANF, MAP1LC3B, MAPK1, MAPK14, MCM6, ME1, MFGE8, MINPP1, MMS19, MTHFD1, MYH10, MYH9, MYL12A, MYL6, NAA15, NAE1, NAGA, NAGLU, NAPG, NDRG1, NECAP1, NEDD4, NPM1, NRCAM, OTUB1, PAFAH1B1, PCBP2, PCMT1, PDLIM5, PFAS, PGD, PGK1, PGM1, PHB1, PICALM, PLAU, PLEC, PLOD2, PNP, PPA1, PPP1CA, PPP1CB, PPP2R1A, PPP2R1B, PPP3CA, PRDX4, PRDX5, PRDX6, PRKACB, PRKG1, PROCR, PRPF19, PSMA6, PSMA7, PSMB2, PSMB3, PSMB6, PSMC3, PSMC5, PSMC6, PSMD1, PSMD3, PSMD6, PSMD7, PSMD8, PTBP1, PTGDS, PVR, QSOX1, RAB10, RAB11B, RAB14, RAB7A, RAD23B, RAET1E, RANGAP1, RASA3, RBBP4, RBBP7, RBM3, RHOA, RHOG, RNPEP, RPL10A, RPL14, RPL3, RPL35, RPL6, RPL7, RPL9, RPLP0, RPS11, RPS13, RPS14, RPS17, RPS3, RPS4X, RUVBL1, RUVBL2, S100A10, SCLY, SCPEP1, SDCBP, SDF4, SDHA, SEC23B, SELENBP1, SERPINB8, SFN, SGCE, SH3GL1, SIRPA, SKP1, SLC25A5, SLC3A2, SMPD1, SNCA, SND1, SNX1, SNX3, SNX5, SOD1, SOD2, SOD3, SORT1, SPP1, SPTB, SPTBN1, SQSTM1, SRI, SRSF2, ST3GAL4, STAT1, STIP1, SUGT1, SUMO2, SYNCRIP, SYNGR1, TALDO1, TARDBP, TBCD, TCP1, TF, TFG, TFPI, TFRC, THBS1, THOP1, TIMP1, TIMP2, TMOD1, TMPO, TNFRSF1A, TNPO1, TOLLIP, TOM1, TPR, TRIM28, TSN, TSPAN4, TUBA4A, TUBB3, TUBB4B, TUFM, TXN, TYR, UAP1L1, UBA1, UBE2K, UCHL1, UCHL5, UGP2, UROD, USO1, VCL, VDAC1, VDAC2, VPS28, VPS35, WASF2, XPO1, YKT6, YWHAH, YWHAQ, ZYX

Column: 41598_2024_51427_MOESM2_ESM.xlsx-8_ShScr_TMZ_Jensen_Enrichr-Unnamed_18
Caption: DMSO and shMfn1 TMZ cells, respectively, detected in three replicates per condition (Supplementary Dataset **S1**)  Supplementary Dataset S1
Genes (377): AAK1, ACAT1, ACO1, ACP1, ACTG1, ACTR2, ADH5, ADI1, AGRN, AGT, AIFM1, AKR1B10, AKR7A2, ALB, ALDOC, ANKFY1, ANP32B, ANXA5, AP1G1, AP1M1, AP2A1, AP2A2, AP2B1, AP2M1, APEX1, APOE, ARCN1, ARHGDIB, ARL8B, ARPC3, ASS1, ATG7, ATP6V0D1, ATP6V1B2, ATP6V1E1, B2M, BAG6, BASP1, BIN1, BROX, BUB3, C1RL, CA6, CALD1, CALM3, CALR, CANX, CAP1, CAPN2, CAPZA1, CAPZB, CASP8, CCL5, CCT3, CCT8, CD9, CDC42, CDH2, CDK2, CDV3, CFL1, CHMP4B, CKAP5, CKB, CLIC1, CLTA, CNDP2, COMT, CORO1C, COTL1, COX6B1, CPE, CRKL, CST3, CTNNB1, CTSB, CTSC, CTSD, CTTN, CXCL10, CYCS, DAG1, DCLK1, DERA, DHFR, DNAJA1, DNAJA2, DNM1L, DNM2, DPP7, DPYSL2, DPYSL3, DTD1, DYNC1LI1, DYNLL1, EEF1A1, EFEMP2, EHD4, EIF1AX, EIF2S1, EIF3A, EIF3B, EIF3F, EIF4B, EIF4E, EIF6, ELAVL1, ENG, ENO1, ENO2, ENO3, ENPP2, EPB41L2, ESD, EZR, FAH, FASN, FBLN5, FERMT2, FKBP1A, FKBP4, FLNA, FLNB, FLNC, FTH1, GALK1, GANAB, GART, GCLC, GLA, GM2A, GNAI3, GNB1, GNPDA1, GPNMB, GRPEL1, GUSB, GYG1, GYS1, HADH, HADHB, HINT1, HK1, HK2, HMGB1, HNRNPA1, HPRT1, HSP90B1, HSPA2, HSPA8, HSPD1, HSPE1, HSPG2, HSPH1, HYAL1, IGF2R, IGFBP7, ILF3, IMPA1, IPO5, IPO7, ISOC1, ITGA6, ITGAV, ITPA, KCTD12, KIF5B, KPNA4, KTN1, LAMP1, LAMP2, LAP3, LCP1, LDHA, LGALS1, LGALS3, LGALS9, LGMN, LIN7C, LMNA, LTA4H, MAP1LC3B, MAP2K1, MAPK1, MAPK14, MCM2, MCM3, MCM4, MCM6, ME1, MFGE8, MOV10, MYH11, MYH14, MYH9, MYL12A, MYO1C, NAA15, NAA25, NACA, NDRG1, NECAP2, NEO1, NEU1, NLN, NPEPPS, NRAS, NRCAM, NT5C, NUCLEOLIN, NUDT5, NUP93, PAFAH1B1, PAICS, PCMT1, PCOLCE, PDCD6IP, PDIA4, PDLIM1, PFKM, PFN1, PGK1, PGK2, PGLS, PGM2, PHB1, PHB2, PHGDH, PKM, PLAA, PLAU, PLEC, PLOD1, PLOD2, PLS3, PLXNA1, PPA1, PPIA, PPME1, PPP1CA, PPP2CA, PPP2CB, PPP2R1A, PPP2R1B, PPP3CA, PRDX2, PRDX5, PRDX6, PRKACB, PRKG1, PROCR, PSMA2, PSMA7, PSMB2, PSMB3, PSMB7, PSMC3, PSMD1, PSMD4, PSMD5, PSMD6, PSMD7, PSMD8, PTGDS, PURB, PVR, QSOX1, RAB14, RAB1B, RAB7A, RANGAP1, RBBP4, RCN1, RHOA, RPL11, RPL18A, RPL31, RPL6, RPL7, RPL7A, RPL8, RPL9, RPLP2, RPS10, RPS12, RPS14, RPS16, RPS17, RPS19, RPS3, RTN4, RUVBL1, SCP2, SCRN1, SDCBP, SDF4, SEC23B, SEC31A, SELENBP1, SEPHS1, SERPINB8, SERPINH1, SFN, SFPQ, SGCE, SH3GL1, SIL1, SKP1, SLC3A2, SNCA, SNRPD2, SNRPD3, SNRPE, SNX1, SNX2, SNX3, SNX5, SNX9, SOD1, SPARCL1, SPP1, SPTAN1, SPTBN1, SPTBN2, SQSTM1, SRI, SRSF2, ST3GAL4, ST3GAL6, STX7, SUCLG1, SYNCRIP, TARDBP, TBCA, TCP1, TF, TFPI, TFRC, THBS1, TIMP1, TIMP2, TJP2, TMOD1, TMPO, TNFRSF1A, TNPO2, TOLLIP, TOM1, TPD52, TPP1, TPP2, TPR, TSN, TUBA4A, TUBB3, TUBB6, TXN, TYRP1, U2AF2, UBE2K, UBE2L3, UCHL1, UPF1, UROD, VAPA, VASP, VCL, VDAC1, VDAC2, VPS35, WDR77, XPO1, YKT6, YWHAG, YWHAQ, YWHAZ, ZYX

Column: 41598_2024_51427_MOESM2_ESM.xlsx-8_ShScr_TMZ_Jensen_Enrichr-Unnamed_19
Caption: DMSO and shMfn1 TMZ cells, respectively, detected in three replicates per condition (Supplementary Dataset **S1**)  Supplementary Dataset S1
Genes (359): ACACA, ACOT2, ACOT7, ACP1, ACTC1, ACTG1, ACTR1A, ACTR1B, ACTR2, ADAMTS1, ADI1, ADSL, AGA, AIFM1, AIMP2, ALB, ALDH2, ALDH7A1, ALDOC, ANXA1, ANXA11, ANXA2, ANXA6, AP1B1, AP1G1, AP1M1, AP2A1, AP2A2, AP2M1, APEX1, APOE, ARCN1, ARFIP1, ARHGDIA, ARL8B, ARPC3, ASL, ASS1, ATG3, ATP1A1, ATP5MF, ATP6AP1, ATP6AP2, ATP6V0D1, ATP6V1E1, ATP6V1H, B2M, BAG6, BASP1, BAX, BCL2L13, BLMH, BMP1, C1QBP, C1RL, C2, CA6, CALD1, CALM3, CAND1, CANX, CAPN2, CAPRIN1, CAPZA2, CASP8, CCL5, CCT2, CD44, CD9, CDC42, CDH13, CDH2, CDK2, CFL1, CFL2, CKAP5, CKB, CLIC1, CLTB, CNN3, COBLL1, COL1A1, COL5A1, COMT, CORO1C, COTL1, CP, CRELD2, CS, CSAD, CST3, CTNNA1, CTNNA2, CTNNB1, CTSB, CTSC, CTSD, CTTN, CXCL10, CYB5A, DAG1, DCLK1, DCPS, DDX17, DDX39B, DLD, DNAJC3, DNM1, DNM1L, DNM2, DPYSL2, DYNC1H1, DYNC1LI2, EEF1A1, EEF1G, EFHD2, EHD1, EIF2A, EIF3A, EIF3B, EIF4B, EIF4E, EIF5A, EMILIN1, ENG, ENO3, ERC1, ESD, EWSR1, EZR, FARP1, FARSA, FLNA, FLNB, FLNC, FTH1, GAPDH, GAR1, GCLC, GM2A, GNAI2, GNAS, GPC1, GPC6, GPNMB, GRB2, GRPEL1, GSN, GSPT1, GUSB, GYG1, GYS1, HADH, HADHB, HGS, HINT1, HK1, HK2, HNRNPAB, HNRNPD, HNRNPH1, HNRNPK, HNRNPL, HPRT1, HSP90AA1, HSPA8, HSPD1, IDH3A, IGFBP7, ILF3, IMPA1, IMPDH2, IPO5, ITGAV, KCTD12, KIF5B, KLC2, KPNA2, KTN1, LAMP1, LAMP2, LAP3, LCP1, LDHA, LDHB, LGALS1, LGMN, LMNA, MAN2B1, MAP1B, MAP1LC3B, MAP1S, MAP4, MAPK1, MCM2, MCM4, MCM5, MCM6, ME1, MFGE8, MGAT5, MTHFD1, MYADM, MYH14, MYH9, MYO1C, NAGLU, NAMPT, NANS, NAP1L4, NECAP1, NEDD4, NEO1, NES, NRCAM, NUCB1, NUDCD2, P4HB, PABPC1, PACSIN2, PADI2, PAICS, PCBP1, PDIA3, PDIA6, PEPD, PFN1, PGK1, PGK2, PGLS, PGM1, PHB2, PLA2G15, PLAU, PLOD1, PLS3, PLXNA1, PNP, PPA1, PPIB, PPME1, PPP1CA, PPP2R1A, PPP3CA, PPP4C, PRDX1, PRKACB, PRPSAP1, PSMA6, PSMA7, PSMB3, PSMC1, PSMC3, PSMD1, PSMD4, PSMD5, PSMD6, PSMD7, PSMD8, PTGDS, PURA, PURB, PVR, QSOX1, RAB2A, RAB7A, RAC1, RAET1E, RAP2B, RBBP4, RDX, RNPEP, RPL10A, RPL14, RPL15, RPL18A, RPL19, RPL21, RPL29, RPL31, RPL34, RPL35, RPL6, RPL7, RPL8, RPL9, RPS10, RPS13, RPS14, RPS16, RPS17, RPS19, RPS3, RPS5, RUVBL1, RUVBL2, S100A10, SCP2, SDF4, SDHB, SEC23B, SERBP1, SERPINE2, SFN, SGCD, SIL1, SIRPA, SKP1, SMPD1, SNCA, SNX9, SOD1, SPP1, SPTAN1, SPTBN1, SPTBN2, SRI, SRSF2, ST3GAL4, STAT1, STRN3, SUGT1, SUMO2, SYNGR1, TCP1, TF, TFG, THBS1, TIMP1, TLN1, TMPO, TNPO1, TNPO2, TOM1, TPM4, TPR, TPT1, TRNT1, TUBA1A, TUBA1C, TUBB2A, TUBB3, TXNDC17, TYR, U2AF2, UBA1, UCHL1, UGDH, UGGT1, UPF1, UROD, USO1, VAPA, VCL, VDAC2, VPS35, XPO1, YWHAQ, ZYX

Column: 41598_2024_51427_MOESM2_ESM.xlsx-8_ShScr_TMZ_Jensen_Enrichr-Unnamed_20
Caption: DMSO and shMfn1 TMZ cells, respectively, detected in three replicates per condition (Supplementary Dataset **S1**)  Supplementary Dataset S1
Genes (333): ABCF1, ABI1, ACADL, ACO2, ACP1, ACP6, ACTN1, ACTR1A, ADAM9, ADPRH, ADSL, AGA, AIFM1, ALB, ALDH9A1, ALDOA, ALDOB, ANKFY1, ANXA1, ANXA5, ANXA6, AP1G1, AP1M1, AP2A2, AP2M1, APEX1, APOE, APRT, ARFIP1, ARHGDIA, ARPC5L, ARSA, ARSB, ATG3, ATIC, ATP5MF, ATP6V0D1, ATP6V1E1, B2M, BAG6, BAX, BCAT1, BST2, C1RL, C2, CA14, CAD, CALM3, CALR, CANX, CAPG, CAPN2, CAPZA1, CAPZB, CBR3, CBX3, CCL5, CCT8, CD44, CDC42, CDH2, CDK2, CDV3, CFL1, CFL2, CHMP4B, CLIC1, CLTA, COL1A1, COPG2, CORO1C, CREG1, CST3, CTNNB1, CTSB, CTSC, CTSD, CTTN, CYB5A, CYCS, DAG1, DBN1, DBNL, DCPS, DENR, DHFR, DLD, DNAJA2, DNM1L, DPYSL2, DPYSL3, DUSP3, EEF1A2, EFEMP2, EHD3, EIF2A, EIF3B, EIF4B, EIF4G1, EIF5, EIF5A, EIF5B, EMILIN1, ENO3, EPB41L2, ERC1, ETFA, EWSR1, EZR, FARSA, FIS1, FLNB, FLNC, FTH1, GALK1, GAR1, GLRX3, GNAS, GNB1, GPC1, GPD1, GPNMB, GRB2, GRPEL1, GSN, GSTO1, GUSB, GYG1, HADHB, HAGH, HDGF, HNRNPA1, HNRNPH1, HSP90AA1, HSPA4, HSPA8, HSPD1, HSPH1, IGFBP7, IPO9, ISOC1, ITGA6, ITGAV, ITM2B, KHSRP, KIF5B, KPNA2, KPNA3, KRT8, LAMP1, LAMP2, LCP1, LDHA, LDHB, LDLR, LGALS1, LGALS3, LIPA, LMNA, LONP1, MAGOH, MAP1B, MAP4, MAPK1, MCM2, MCM3, MCM5, MCM6, MDH1, ME1, MET, MFGE8, MGAT5, MMS19, MOB1A, MYH10, MYH11, MYH14, MYH9, MYO1C, NAMPT, NECAP2, NEDD4, NEO1, NES, NME1, NMT1, NPC2, NRCAM, NSF, NUCB1, P4HB, PACSIN2, PAFAH1B1, PAK2, PCBP2, PCMT1, PDCD6IP, PDIA3, PDIA6, PDLIM5, PFKM, PFKP, PGK1, PGP, PHB2, PHGDH, PIN1, PKM, PLAU, PLS3, PNP, PPME1, PPP1CB, PPP2CB, PPP2R1B, PPP3CA, PPT2, PRDX1, PRDX5, PRKACB, PRKG1, PSAP, PSAT1, PSMB1, PSMB4, PSMC4, PSMD4, PSMD5, PSMD6, PSMD7, PSMD8, PTGDS, PURA, PVR, QSOX1, RAB10, RAB14, RAB2A, RAB7A, RAC1, RAET1E, RANBP1, RAP2B, RASA3, RBBP4, RCN1, RHOA, RHOG, RNPEP, RPL10A, RPL13, RPL14, RPL18, RPL27, RPL29, RPL31, RPL7, RPL8, RPS11, RPS12, RPS13, RPS14, RPS3, RPS5, RPS6, RUVBL1, RUVBL2, SCLY, SCP2, SDF4, SEC31A, SEPHS1, SERPINI1, SFN, SFPQ, SGCD, SGCE, SIL1, SIRPA, SMPD1, SNCA, SNRPD2, SNX9, SPR, SPTB, SPTBN1, SPTBN2, SQSTM1, SRI, SRSF2, ST3GAL1, STAT1, STIP1, SUMO2, SYNCRIP, SYNGR1, TALDO1, TF, TFG, THOP1, TIMP1, TIMP2, TJP2, TMPO, TNPO3, TOLLIP, TOM1, TPI1, TPM4, TPR, TRNT1, TUBB3, TUBB6, U2AF2, UBE2V2, UCHL1, UCHL3, UGP2, UNC5C, UPF1, UROD, USP5, UXS1, VASP, VDAC1, VDAC2, VPS37C, WASF2, XPO1, YWHAG, YWHAH, ZYX

Column: 41598_2024_51427_MOESM2_ESM.xlsx-8_ShScr_TMZ_Jensen_Enrichr-Unnamed_21
Caption: DMSO and shMfn1 TMZ cells, respectively, detected in three replicates per condition (Supplementary Dataset **S1**)  Supplementary Dataset S1
Genes (306): ACLY, ACOT1, ACP1, ACTG1, ACTL6A, ACTN1, ADSL, AGA, AGL, AIFM1, ALB, ALDOA, ANKFY1, ANXA2, ANXA5, ANXA6, AP1B1, AP2A1, AP2M1, APEX1, APOE, ARF5, ARHGDIA, ARHGDIB, ARSB, ASNS, ATG3, ATIC, ATP1B3, ATP5MF, ATP6V1C1, ATP6V1G1, B2M, BAG6, BASP1, BAX, BCAT1, BCL2L13, BROX, BUB3, CALM3, CALR, CANX, CAP1, CAPN2, CAPZA1, CASP8, CCL5, CCT7, CD44, CD9, CDH13, CDH2, CFL1, CIAPIN1, CLIC1, COL5A1, COPG1, COTL1, CPE, CRK, CTSA, CTSB, CTSC, CTSD, CTTN, CYCS, DAG1, DBNL, DCPS, DDX39B, DENR, DHFR, DIP2B, DLD, DNAJB11, DNM1L, DPP7, DPYSL2, DPYSL3, DYNC1H1, DYNLL1, EEF1A2, EFEMP2, EFTUD2, EIF4E, EIF4G1, EIF5A, EIF5B, ENG, ENO3, ENPP2, EOGT, ERC1, ESD, FARP1, FARSA, FBXO2, FDPS, FLNA, FLNB, FLNC, FN1, G3BP1, GANAB, GAPDH, GLA, GNAI2, GNAS, GNPDA1, GRB2, GRHPR, GRPEL1, GSS, GUSB, H3-3A, HADH, HNRNPA1, HNRNPA2B1, HNRNPC, HNRNPH1, HNRNPU, HPRT1, HSP90AA1, HSPA1A, HSPA4, HSPD1, HSPG2, IDH3A, IQGAP1, ITGA6, ITGAV, KIF5B, KLC2, KPNB1, LAMP1, LAMP2, LAP3, LDHB, LDLR, LGALS1, LGALS3, LGALS9, LMNA, MANBA, MAP1LC3B, MAP1S, MAP2K1, MAPK1, MCAM, MCM4, MCM6, ME1, MET, MGAT5, MSN, MYH10, MYH9, NAA25, NAE1, NAMPT, NECAP1, NEDD4, NEO1, NEU1, NPC1, NRAS, NSF, NUCB1, NUDCD2, P4HB, PACSIN2, PADI2, PAFAH1B1, PAICS, PCBP1, PCBP2, PDIA3, PDLIM5, PFKL, PFKM, PFN1, PGK1, PGLS, PGM1, PGM2, PGP, PHGDH, PICALM, PKLR, PLAU, PLAUR, PNP, PPIA, PPIB, PPIH, PPP2R1A, PPP2R1B, PRDX1, PRDX5, PRKACB, PRMT5, PSMC1, PSMC4, PSMC5, PSMD1, PSMD2, PSMD4, PSMD6, PSMD7, PTGDS, PURB, QDPR, QSOX1, RAB10, RAB14, RAB2A, RAB7A, RAC1, RAP1A, RDX, REXO2, RHOA, RNPEP, RPL18, RPL19, RPL34, RPL35, RPL9, RPS15A, RPS16, RPS19, RPS20, RPS3, RPS4X, RPS9, RPSA, RRM2, RUVBL1, RUVBL2, SAE1, SCP2, SCRIB, SDCBP, SEC13, SEC23B, SEC31A, SEMA4C, SERPINF1, SERPINH1, SERPINI1, SF3B1, SFN, SH3GL1, SIL1, SKP1, SLC12A7, SLC25A5, SNCA, SNRPD3, SNRPN, SNX3, SNX5, SNX9, SORBS1, SORD, SPP1, SPTAN1, SPTBN1, SRI, ST3GAL1, STRAP, SUGT1, TAGLN2, TARDBP, TCN2, TF, THBS1, THOP1, TIA1, TIMP1, TIMP2, TLN2, TMEM106B, TMOD3, TNPO2, TNPO3, TOM1, TPD52, TPM3, TPM4, TPT1, TSNAX, TUBB2A, TUBB3, UCHL1, UGP2, UPF1, USP5, UXS1, VCL, VDAC1, VIM, VPS35, WASF2, YKT6

Column: 41598_2024_51427_MOESM2_ESM.xlsx-8_ShScr_TMZ_Jensen_Enrichr-Unnamed_22
Caption: DMSO and shMfn1 TMZ cells, respectively, detected in three replicates per condition (Supplementary Dataset **S1**)  Supplementary Dataset S1
Genes (308): AAK1, ACO1, ACP1, ACTL6A, ACTN1, ACTR1B, ACTR3, ADAMTS1, ADI1, ADSL, AGA, AGRN, ALB, ALDH2, ALDOA, ANKFY1, ANXA6, AP1B1, AP1G1, AP2A2, AP2B1, AP2M1, APOE, ARF5, ARHGDIB, ARPC4, ARPC5L, ARSA, ATIC, ATP1B3, ATP5MF, ATP6V0D1, ATP6V1C1, B2M, BAG6, BAX, BIN1, BMP1, CA14, CALM3, CALR, CAPN2, CASP8, CBR3, CCT3, CCT7, CCT8, CD44, CD9, CDH13, CDH2, CDK2, CFL1, CFL2, CLIC1, CNPY2, COBLL1, COL5A1, COPG2, COTL1, CRK, CRLF1, CTNNA2, CTNNB1, CTPS1, CTSB, CTSC, CTSD, CTTN, CYB5A, DAG1, DCXR, DENR, DLD, DNAJB11, DNAJC9, DNM1, DNM1L, DPYSL2, DPYSL3, DSTN, DYNC1H1, DYNLL1, EEF1A1, EIF3I, EIF4B, EIF4G1, EIF5A, EIF5B, EMILIN1, ENG, ENO3, ENPP2, EPB41L2, ERC1, EZR, FAM120A, FBXO2, FDPS, FERMT2, FLNB, FTH1, GAA, GAPDH, GART, GLRX3, GNB1, GNPDA1, GNPDA2, GPC6, GPNMB, GRPEL1, GSTO1, GUSB, GYG1, HADH, HADHB, HNRNPA1, HNRNPA2B1, HNRNPC, HNRNPF, HNRNPR, HSP90AA1, HSPA4, HSPD1, HSPG2, HYOU1, IDH1, IFNAR2, IST1, ITGAV, ITM2B, ITPA, KPNA4, KRT8, LAMP1, LAMP2, LAMTOR3, LCP1, LDHA, LDHB, LDLR, LGALS1, LGALS3, LGALS9, LMAN2, LMNA, LTA4H, M6PR, MAGOH, MAP1S, MAP4, MAPK1, MCM2, MCM3, MCM4, MCM5, MDH2, ME1, MGAT5, MSN, MTHFD1, MYH10, MYH11, MYH9, MYL6, NAE1, NES, NEU1, NONO, NPEPPS, NQO2, NSF, NT5C, NUDC, PACSIN2, PCOLCE, PDCD6IP, PDIA3, PDIA6, PDLIM1, PDLIM5, PFKM, PFN1, PGK1, PGK2, PGLS, PGM1, PHGDH, PKM, PLAU, PLBD2, PLS3, PPIB, PPIC, PPP4C, PRDX4, PRDX5, PRKAR1A, PRKG1, PRMT1, PSAP, PSAT1, PSMB1, PSMB5, PSMC2, PSMD1, PSMD2, PSMD3, PSMD4, PSMD7, PSMD8, RAB2A, RAC1, RAN, RDX, RENBP, REXO2, RHOG, RNASE4, RNPEP, RPL14, RPL15, RPL18, RPL19, RPL21, RPL34, RPL35, RPL6, RPRD1B, RPS11, RPS14, RPS16, RPS19, RPS2, RPS25, RPS3, RPS6, RPS7, RUVBL1, SCP2, SCRIB, SDF4, SDHA, SEC13, SEC23B, SEC24C, SEPHS1, SERPINF1, SERPINH1, SERPINI1, SF3B1, SGCE, SH3GL1, SIL1, SLC12A7, SLC25A5, SMPD1, SNCA, SND1, SNRPD2, SNRPE, SNX1, SNX5, SNX9, SORD, SORT1, SPP1, SPTAN1, SPTBN1, SPTBN2, ST3GAL4, STAM2, STX7, SUMO2, TAGLN2, TALDO1, TARDBP, TBCD, TFG, THOP1, TIMP1, TIMP2, TJP2, TKT, TMOD1, TMOD3, TNPO3, TOM1, TPI1, TPM1, TPR, TPT1, TRNT1, TUFM, TXNDC5, UBE2N, UNC5C, UPF1, VBP1, VDAC1, VPS35, VPS37B, WASF2, YARS1, YKT6, YWHAG, YWHAQ

Column: 41598_2024_51427_MOESM2_ESM.xlsx-8_ShScr_TMZ_Jensen_Enrichr-Unnamed_23
Caption: DMSO and shMfn1 TMZ cells, respectively, detected in three replicates per condition (Supplementary Dataset **S1**)  Supplementary Dataset S1
Genes (293): AAK1, ABI1, ACP1, ACTN1, ACTN4, ACTR2, ACTR3, ADAMTS1, ADSL, AGA, AGL, AGRN, AIFM1, AKR1B10, ALDH2, ANGPT2, ANKFY1, ANXA1, ANXA2, ANXA5, AP1B1, AP1G1, AP1M1, AP2B1, AP2M1, APLP2, APOD, APOE, ARFIP1, ARPC5L, ARSA, ATP6AP1, ATP6V1B2, ATP6V1E1, ATXN2L, AXL, B2M, BAG6, BASP1, BROX, BTF3, BUB3, C1QBP, CA14, CA6, CALM3, CALR, CANX, CAPN2, CBX3, CD2AP, CD44, CD9, CDH2, CFL1, CKB, CKM, CLIC1, COL4A5, COPG1, CTNNA1, CTNNA2, CTNNB1, CTPS1, CTSB, CTSC, CTSD, CTTN, DAG1, DBN1, DBNL, DCXR, DLD, DNM1, DNM1L, DPYSL2, DPYSL3, DSTN, DYNC1H1, DYNC1LI1, DYNLL1, EEF1A1, EIF2S1, EIF3F, EIF4E, ENG, ENO1, ENPP2, ERC1, ETF1, EZR, FDPS, FLNC, FTH1, GAPDH, GNAS, GNPDA1, GOT1, GOT2, GPC1, GPNMB, GRPEL1, GUSB, H3-3A, HADHB, HAGH, HDHD2, HGS, HNRNPA1, HPRT1, HSP90AA1, HSPA2, HSPA4, HSPA8, HSPD1, HSPG2, IDH3A, IFNAR2, IPO5, IPO9, IST1, ITGA6, ITGAV, ITM2B, KIF5B, KPNA4, KRT8, LAMB1, LAMP1, LAMP2, LDHA, LDHB, LDLR, LGALS1, LGALS9, LMNA, LNPEP, LONP1, LRRFIP1, MAGOH, MANBA, MAP1S, MAP2K1, MAP4, MAPK1, MAPK14, MAPRE1, MCM6, MDH2, ME1, MFGE8, MIF, MTHFD1, MTHFD1L, MYH10, MYH11, NAA15, NEU1, NME1, NMT1, NRCAM, NSF, NUTF2, OSTF1, P4HB, PABPC1, PACSIN2, PCBP2, PCMT1, PDIA3, PDIA6, PDLIM5, PFKP, PFN1, PGAM1, PGD, PGK1, PGLS, PGM1, PGM2, PGP, PHGDH, PLAU, PLAUR, PLEC, PLS3, POSTN, PPIA, PPP2R1B, PRDX1, PRDX2, PRKACB, PRKG1, PRMT1, PSMC1, PSMC2, PSMD1, PSMD2, PSMD4, PSME2, PTGDS, PTPN11, QSOX1, RAB7A, RAC1, RAET1E, RAN, RANGAP1, RASA3, RBBP7, RDX, RHOA, RHOC, RHOG, RNPEP, RPL14, RPL24, RPL6, RPL7, RPL7A, RPLP2, RPS10, RPS11, RPS13, RPS14, RPS19, RPS2, RPS3, RPS6, RPS8, RPSA, RRM2, RUVBL1, RUVBL2, S100A10, SCP2, SDCBP, SDHA, SDHB, SEC24C, SEC31A, SERPINB8, SERPINF1, SERPINH1, SERPINI1, SF3B1, SFN, SH3GL1, SIL1, SKP1, SLC12A7, SNCA, SND1, SNX5, SORD, SPP1, SPTAN1, SPTBN1, SQSTM1, ST3GAL1, STAT1, TAGLN2, TCN2, TIA1, TIMP1, TIMP2, TKT, TLN1, TMOD3, TMPO, TNPO3, TPI1, TPM4, TPT1, TRIM28, TSPAN4, TUBB3, TXNL1, UBA1, UBE2N, UCHL5, UGDH, UGGT1, UNC5C, VAMP8, VAPA, VASP, VCL, VDAC1, VPS28, VPS35, WASF2, YWHAG

Column: 41598_2024_51427_MOESM2_ESM.xlsx-8_ShScr_TMZ_Jensen_Enrichr-Unnamed_24
Caption: DMSO and shMfn1 TMZ cells, respectively, detected in three replicates per condition (Supplementary Dataset **S1**)  Supplementary Dataset S1
Genes (270): ACADL, ACOT1, ACOT2, ACP1, ACTN1, ACTN4, ACTR2, ADAM9, AGA, AKR1B10, ALDOB, ANXA1, ANXA2, ANXA4, ANXA5, AP1M1, AP2B1, AP2M1, APOE, ARFIP1, ARHGDIA, ARL8B, ARSA, ARSB, ATG3, ATG7, ATP5MF, ATP6AP1, ATP6V0D1, ATP6V1B2, ATP6V1E1, ATP6V1G1, B2M, BAX, BCAT1, BTD, BUB3, C1QBP, CAD, CALR, CANX, CAP1, CBR3, CCT6B, CD44, CD9, CDH2, CDV3, CHMP4B, CKAP5, CLIC1, CMPK2, COL1A1, COL4A5, COPE, CP, CTNNA2, CTNNB1, CTPS1, CTSA, CTSB, CTSC, CTSD, DAG1, DBN1, DBNL, DCLK1, DCPS, DCXR, DDX17, DIP2B, DKK3, DNAJB11, DNASE2, DNM1, DNM1L, DPYSL2, DYNC1LI2, EFHD2, EIF1AX, EIF5A, ENG, ENO1, ENO2, ERC1, EWSR1, EZR, FBXO2, FDPS, FERMT2, FKBP4, FLNC, FUS, GAA, GAPDH, GLRX3, GNAS, GNB1, GNPDA2, GRPEL1, GSR, GUSB, GYG1, H4C1, HGS, HNRNPA1, HNRNPA2B1, HNRNPD, HSP90AA1, HSP90B1, HSPA2, HSPA4, HSPA8, HSPD1, HSPG2, HYOU1, IDH2, IGF2R, ISG15, ITGA4, ITGA6, ITGAV, ITM2B, KPNA2, LAMB1, LAMB2, LAMP2, LCP1, LDHA, LDLR, LGMN, LMNA, LONP1, LTA4H, M6PR, MAP1B, MAP1S, MAP2K1, MAPK1, MAPK14, MCM2, MCM4, MCM6, MDH1, MDH2, ME1, MTHFD1L, MYH10, MYH9, NAA15, NANS, NPEPPS, NPM1, NRCAM, NUDC, NUDT21, PABPC1, PADI2, PAK2, PDCL3, PDIA3, PDIA6, PDLIM5, PFKM, PGD, PGM1, PHGDH, PLAU, PLAUR, PLEC, PLS3, PLXNA1, POSTN, PPA1, PPIA, PPIB, PPIC, PPP1CA, PPP2R1B, PRDX5, PRKACB, PRKG1, PSAP, PSMB2, PSMD2, PSMD3, PSMD4, PSMD6, PTPN11, RAB11B, RAB7A, RAD23B, RAN, RANGAP1, RAP2B, RBBP7, RCC2, RDX, RHOA, RNPEP, RPL14, RPL15, RPL18A, RPL19, RPL28, RPL7A, RPS11, RPS12, RPS17, RPS19, RPS2, RPS3, RPS3A, RPS5, RPS6, RPS7, RUVBL1, S100A10, SAE1, SCP2, SCRIB, SDHA, SDHB, SEC23B, SEC31A, SERPINF1, SF3B1, SFN, SGCD, SH3GL1, SKP1, SMPD1, SNCA, SND1, SNX3, SNX5, SOD3, SORD, SPP1, SPTAN1, SPTB, SPTBN1, SPTBN2, ST13, STX7, SUGT1, TALDO1, TFG, TIMP1, TIMP2, TM4SF1, TMOD2, TMPO, TPI1, TPM1, TPM3, UBE2K, UCHL5, UGGT1, UGP2, UROD, VASP, VCL, VDAC1, VIM, VPS35, WASF2, WDR77, YARS1, YWHAG

Column: 41598_2024_51427_MOESM2_ESM.xlsx-8_ShScr_TMZ_Jensen_Enrichr-Unnamed_25
Caption: DMSO and shMfn1 TMZ cells, respectively, detected in three replicates per condition (Supplementary Dataset **S1**)  Supplementary Dataset S1
Genes (254): ACOT2, ACTN1, ACTN4, AGL, ALDH7A1, ALDOA, ANKFY1, ANXA1, ANXA11, ANXA2, AP1G1, AP1M1, AP2B1, AP2M1, APEX1, APLP2, APOE, APRT, ARCN1, ARFIP1, ARPC2, ARPC5, ASS1, ATG3, ATP6AP1, ATP6V0D1, ATP6V1E1, ATP6V1G1, ATXN2L, B2M, BMP1, BTF3, BUB3, CA6, CACYBP, CAD, CALM3, CALR, CANX, CAP1, CASP8, CBX3, CCL5, CCT2, CD2AP, CDV3, CFL1, CFL2, CKAP5, CKB, CLIC1, COL4A5, COPE, COPS4, CORO7, CTNNA1, CTPS1, CTSB, CTSC, CTSD, DBNL, DCPS, DCXR, DDB1, DDX17, DENR, DLD, DNM1, DNM1L, DNM2, DPYSL2, DPYSL3, DUT, EEF1A1, EEF1A2, EEF1E1, EIF1AX, EIF2A, EIF4E, EIF5B, EML2, ENAH, ENO2, ERC1, ESD, EWSR1, EZR, FBXO2, FDPS, FERMT2, FLNC, FUS, GAA, GALK1, GAPDH, GAR1, GFAP, GLA, GPC1, GPD1, GRB2, GSN, GSR, GSTM5, GUSB, H3-3A, HADH, HADHB, HGS, HSP90AA1, HSPA1A, HSPA4, HSPG2, IGF2R, IMMT, IMPA1, ITGA6, ITM2B, KIF5B, KPNA2, KPNA4, KPNB1, KRT8, LACTB2, LAMP2, LCP1, LDLR, LGMN, LIPA, LRRFIP1, M6PR, MAN2B1, MAP2K1, MAP4, MAPRE1, MARCKSL1, MDH1, MDH2, MFGE8, MIF, MSN, MYH14, NAA15, NMT1, NPEPPS, NPM1, NSF, NSFL1C, NUCB1, NUTF2, PAFAH1B1, PDIA4, PDLIM5, PFKM, PGD, PGK1, PGLS, PGM1, PICALM, PLAU, PLAUR, PLTP, PLXNA1, POSTN, PPIB, PPP2R1B, PRDX5, PRKACB, PSAT1, PSMA1, PSMC2, PSMD1, PSMD11, PSMD3, PSMD4, PSMD5, PSME1, PTGDS, PTGES3, QSOX1, RAB2A, RAB7A, RAC1, RAN, RDX, REXO2, RHOA, RHOG, RPL14, RPL18A, RPL21, RPL26, RPL35, RPL7, RPL8, RPLP2, RPS10, RPS16, RPS3, RPS5, RPS6, RPS9, S100A10, SCP2, SDF2L1, SEC31A, SERPINF1, SF3B1, SFPQ, SH3GL1, SIL1, SIRPA, SKP1, SLC12A7, SNCA, SND1, SNRPE, SNX6, SNX9, SOD2, SORBS1, SORD, SPTB, SPTBN1, SPTBN2, ST3GAL1, STX7, TALDO1, TFG, TIMP2, TMOD1, TMOD2, TNPO2, TNPO3, TPI1, TPM1, TPM3, TPR, TRNT1, TSNAX, TXNDC5, UBA1, UCHL5, UGDH, UPF1, USP5, VCL, VDAC2, VIM, VPS35, YKT6, YWHAH, YWHAZ, ZYX
